Gene lists read by software from the paper's tables and supplementary files (Rummagene). Names were converted to human gene symbols, whatever the organism studied; row order is not kept.

Genes (130): ABCC12, ACSL3, ADCY2, ADCY4, ADCY5, ADCY7, ADCY9, AKT1, AKT2, AKT3, AOC1, ARHGAP5, ARPC4, ATF4, ATP2B4, BOC, CACNA2D1, CALML3, CD40, CER1, CERS1, CHUK, COL4A4, CREB1, CSNK1D, CTSC, CXCR4, DAD1, DAO, DCTN5, DNM3, ECI2, EGLN1, F8, FBXO6, FOLR1, FUCA1, FZD1, GATC, GGT1, GNAO1, GNAQ, GNGT1, GNGT2, GNPAT, GORAB, GRB2, GSTT2, HAO2, HBS1L, HSD3B2, HTR2B, ID4, IFNB1, IGF1, IKBKG, IL12RB2, IL13RA1, IL1B, IL2RB, INHBC, IRAG1, IRS1, ITGA6, LDHB, LHCGR, MAP2K3, MAP3K7, MAPK1, MAS1, MME, MMP9, MTMR2, MTR, MYLK2, NDUFA13, NFKB1, NFKBIB, NOP58, NPR1, NRAS, PAFAH1B1, PAK4, PDE11A, PDHA1, PIK3C2B, PIK3CA, PLA2G4A, PLCB2, PLCB3, PLD1, PNLIPRP1, POLE3, PPP1R12C, PPP3CA, PPP3R1, PRIM2, PRKACA, PRKACB, PRKAG3, PRKCA, PRKCB, PRKCI, PRKD3, PSEN1, PSMD2, PTPRF, PTTG1, RAB7B, RAF1, RAP1B, RFC3, RHOQ, RPP30, SHMT1, SLC31A1, SNRNP27, STX17, TAF9, TALDO1, TENT4A, TFAM, TMLHE, TNFRSF17, TRAF5, TYK2, TYMP, UAP1L1, UBE2J1, UGT2A1
Column: supp_gr.240093.118_Supplemental_Table_S5.xlsx-C-Unnamed_44
Caption: Supplemental Material

Genes (133): ACOT8, ACSBG1, ADCY1, ADCY3, ADCY4, ADCY7, ADCY8, ADH1A, AGXT2, AKT2, AKT3, ALDH1A1, ALG2, ANGPTL4, ATP1A1, AZIN2, BIRC3, CACNA1C, CACNG8, CALM2, CAMK2B, CAMK2G, CASP12, CCND1, CCNH, CLDN4, CR2, CREB3L3, CREB3L4, CUL4A, CXCL10, CXCL2, CXCR4, DNM2, DUSP5, DVL3, EGFR, EIF4EBP1, ENO3, FASN, FCER1G, FCGR2B, FZD8, G6PC3, GCGR, GNAI1, GNAS, GNG5, GSK3B, GSTM2, HADHA, HIF1A, HK3, HPGDS, HSPA2, IGF1R, IL7R, INPP5A, IRF7, IRS1, ITGA8, ITPR3, KCND2, KCNE1, KCNQ1, LAMC3, LEFTY1, LIPC, LPCAT3, MAOA, MAP2K7, MAP3K2, MAPK1, MAPK12, MAPKAPK3, MTMR6, MTOR, MYLK, NCSTN, NDUFB7, NFATC2, NFKB1, NMRK2, NOD2, NRAS, ONECUT1, PAK1, PARD3, PDCD1, PDGFRA, PIAS4, PIK3CD, PIK3R1, PIK3R3, PLA2G4B, PLA2G4F, PLCB1, PLCB2, PLCB3, PLCB4, PLCD4, PLPP3, POLE4, PPP2R2B, PPP3CA, PRKCQ, PSMB5, PTCH1, PTGER3, PTGES2, PYCR2, RIPK1, RPS6KA6, RRAS2, SDSL, SESN1, SGSH, SHISA5, SLC2A4, SLC32A1, SMPD3, STX3, STX4, SUV39H1, TENT4B, THOC3, TLR2, TNFRSF1A, TRAF1, TRAF2, UBA52, UBE2G1, WARS1
Column: supp_gr.240093.118_Supplemental_Table_S5.xlsx-C-Unnamed_45
Caption: Supplemental Material

Genes (134): ABL1, ADCY4, ADCY7, ADCY8, AKT1, ALDH1A2, ALG3, AP2A2, ATG5, ATP1A4, ATP6V1C2, BPNT2, BTG3, CACNA1C, CACNA1D, CACNA2D4, CALM2, CALML3, CARM1, CCND3, CCNH, CD274, CD3E, CDA, CDC23, CDIPT, CMPK1, COL12A1, CPT1B, CPT2, CREB1, CREB3, CREB5, CSF1R, CTSK, CXCL12, CYP17A1, DBI, DDC, ECI2, EIF3H, ESR2, FGF2, FOXO3, FSHB, FYN, FZD5, G6PC2, GAS1, GCDH, GIT2, GLA, GNAO1, GNAS, GNB1, GNG11, GNG12, GNRH1, HEATR1, HMGCS1, HSP90B1, IDH2, IFNA14, IFNA7, IFNG, IGF1, IKBKE, IL12RB1, IL6R, IRAK4, ITGB1, ITPR1, JUN, KCNJ11, LEFTY2, MAP2K1, MAP2K2, MAP3K3, MAPK10, MAPK13, MAPK9, MBOAT2, MC5R, MCEE, MCL1, MYL4, NOTCH2, NOTCH3, PAFAH2, PAK5, PCK1, PDIA4, PELO, PERP, PIK3C3, PIK3CD, PIK3R2, PLA2G4A, PLCG1, POLR2E, POLR3K, PPP1CA, PPP2CB, PPP3CA, PRKAG2, PRKCA, PRKCE, PRKCG, PSMB8, PTGS2, PTPN6, RAP1A, ROBO2, RPIA, S100A9, S100G, SAT1, SIK2, SLC18A1, SLC4A2, SMS, SNRPE, SPHK1, SRC, SST, TAF10, TALDO1, TAPBP, TGFBR1, TNF, TNXB, TUBA4A, UBE2Z, YARS2
Column: supp_gr.240093.118_Supplemental_Table_S5.xlsx-C-Unnamed_46
Caption: Supplemental Material

Genes (123): ACADSB, ACAT2, ACER3, ACKR3, ADAM17, ADCY2, ADCY4, ADCY5, ADCY8, ADH5, ALG3, ARHGDIA, ATP1A2, ATP1A3, ATP1B2, ATP6V1G1, CACNA1B, CALB1, CALM2, CAMK4, CBLB, CCKAR, CCL17, CCNB3, CCND3, CD40, CDH15, CDH5, CHAT, CHRM3, CHRM5, CNDP1, COL4A6, CTNNA3, CYBA, DGKD, DNM2, EGF, EXOSC3, FGFR3, FIS1, FZD10, FZD3, GABRA4, GHRL, GP1BB, GPAT4, GPX2, GPX5, HGS, HIBCH, HPGDS, ID1, IFNB1, IKBKB, IL4I1, IMPDH1, INMT, INSR, ITPR1, KCNMA1, LPAR2, MAGOH, MAP2K1, MAP3K5, MAPK1, MAPK11, MAPK3, MAPK8, MAPK9, MAT2A, MFN2, MFSD8, MGAT4A, MGST2, MICALL2, MYL6B, NANP, NFATC4, NOS1, NPFFR1, NR0B2, PABPC4L, PIK3CD, PIK3R2, PIP5K1A, PKLR, PLA2G4C, PLA2G4D, PLD1, PLK1, PMAIP1, PMVK, PPP1CA, PPP3CC, PRKAA2, PRKACB, PRKCA, PRKCB, PRKG2, PTEN, QRSL1, RAC1, RAC2, RAPGEF3, RASGRP1, REXO1, RPS6, RPS6KA3, RPS9, RRM2B, SEC13, SLC17A6, SLC27A6, SLC8A1, SNU13, STAT3, STEAP2, TNFRSF11A, TSC2, TUBA1A, UBOX5, WNT8B
Column: supp_gr.240093.118_Supplemental_Table_S5.xlsx-C-Unnamed_47
Caption: Supplemental Material

Genes (127): ABCB7, ABCB9, ACADM, ADCY2, ADCY3, ADCY7, ADCY8, ADRA1B, ALDH9A1, AMDHD2, ANAPC4, AQP8, ARHGAP35, ATF6B, ATP1B4, BAX, BCAT2, BRAF, CACNA1A, CACNA1C, CALM1, CAMK2A, CAMP, CARNS1, CCL17, CDC25C, CDC42, CDK2, CDS1, CGA, CHKB, CLDN14, CNTFR, CREB3L4, CTRL, CYP1A2, DGKI, DLL3, DPAGT1, ECHS1, ECI1, EHMT1, EIF4E1B, ENTPD6, ERP29, FABP3, FADS1, FARP2, FAS, GABBR1, GGT1, GLI3, GNB1, GNB5, GPX6, GRM1, IKBKE, IRF1, IST1, ITGA2, ITGA8, JUN, LAMP1, LEP, LSM3, MAP2K2, MAP3K14, MAPK1, MAPK3, MED14, MFN1, MRPS18A, NCKAP1L, NDUFA2, NEDD4, NEU4, NFKB1, NFKBIE, NUDT9, NXF3, OCRL, OTUD5, P2RX1, PCGF6, PDGFB, PDGFC, PDPK1, PEX13, PHKG1, PIK3CB, PIK3R1, PIK3R6, PKM, PLA2G4A, PLA2G4D, PLCB2, PLCB3, PLD2, POLR2F, PPARG, PPP3R1, PRKACA, PRKACB, PRKCB, PSMC6, PTPN2, RAC1, RAPGEF3, RELA, RP9, RPS6KA2, RPTOR, RRAS, SDHA, SHC3, SMURF1, SNAI2, SOX9, STX1A, TEAD3, TK2, TSHB, UGT2A1, VTN, WNT1, WNT8B, XPO1
Column: supp_gr.240093.118_Supplemental_Table_S5.xlsx-C-Unnamed_48
Caption: Supplemental Material

Genes (128): ACADM, ACSL4, ADCY2, ADCY3, ADCY5, ADCY6, ADCY9, ADRA2A, ADRB3, AKT1, AKT1S1, ALDH18A1, ALOX12, ANAPC5, AOX1, ARAP2, ARHGEF12, ATG16L1, ATP1A4, ATP1B4, ATP6V0A2, ATP6V0B, BTG1, BTK, CALM1, CBS, CCNB3, CD22, CDK4, CITED2, COL14A1, COX5B, CREB3L1, CREB3L2, CREM, CRKL, CSNK1E, CTNNB1, CTSK, DGKD, DGKI, DGKZ, DNASE2B, DNM1L, EHHADH, EPHA2, EPHX1, FGF10, FZD8, GABRQ, GNAS, GNG4, GPX3, GSTM2, GSTM4, GTPBP4, GUCY1A1, HCK, HDAC2, HRAS, IFNA13, IL17D, IL6, INPP5K, IRAG1, IRS2, ITGA5, JAK2, KCNN4, KDR, KLRD1, LAMA1, LAT, LDHAL6B, MAP2K1, MAPK13, MAVS, MBTPS1, MCU, MOGS, MTOR, NODAL, NOTUM, NRAS, NT5C1A, NTSR1, PARVA, PCCA, PDE2A, PGAM2, PIK3CD, PLAAT3, PLCB1, PLCB2, PMM2, PPIL2, PPP2R2D, PPP3CB, PPT1, PRDM2, PRKACA, PRKG1, PRMT5, PRPF4, PTK2, RAC1, RHOA, RPS14, RPS6KB2, SCN2A, SELE, SEPSECS, SIPA1, SKP1, SNAP23, SQLE, STAT5B, STX2, TAB2, TNFRSF13C, TPH1, TRPA1, TUBA8, UGCG, UGT1A9, VEGFA, WASL, YES1
Column: supp_gr.240093.118_Supplemental_Table_S5.xlsx-C-Unnamed_49
Caption: Supplemental Material

Genes (131): ABCG5, ACADM, ACADS, ACSBG2, ADCY1, ADCY2, ADCY4, ADCY5, ADRB2, AGPAT2, AGTR1, AIRE, AKT1, ALDH7A1, ANAPC10, APAF1, ATF4, ATP1A1, ATP1B4, ATP6V0A4, ATP6V0B, BLNK, CACNA1S, CACNB1, CALD1, CALM1, CALM2, CAMK2B, CCKBR, CD247, CDC42, CHEK1, CHUK, CLDN10, CLDN22, CLU, CRK, CSNK1D, CTNNB1, CTSL, DDOST, DLL4, EIF4G1, ENO3, ENPP7, EPOR, ESD, FGF14, FSHB, FYN, GNG12, GNG13, GNG3, GP1BA, GPX2, GRIA4, GRM6, GSK3B, GSTT2, GUCY1A2, HDAC2, HSD11B2, HSPA1A, HSPA5, HTR1A, IFNA4, IL20, IL4, IL4R, ITGAM, KCNJ2, LDHC, LPAR6, LPIN2, MAP2K1, MCEE, MTOR, MYLK2, NANS, NDUFS4, NFKBIA, ODC1, PARD3, PCF11, PDPK1, PFKM, PGM2, PIK3CA, PIK3CD, PIK3R2, PIK3R3, PLA2G4A, PLCB4, PLCD4, POLR1H, PPP1R17, PRKAB1, PRKAB2, PRKCG, PRKCI, PRSS2, PSEN2, PTK2, PTPRJ, RAC3, RARS1, RBX1, RELA, RHOA, RPL17, RPP25L, RPS6KA2, SART1, SCP2, SHC2, SLC7A9, SMAD6, SPHK2, SRSF1, STAT1, TAB2, TGFB2, TGFB3, TK1, TP53, TPCN2, TRAF2, WNT1, WNT16, XDH, ZFYVE1
Column: supp_gr.240093.118_Supplemental_Table_S5.xlsx-C-Unnamed_50
Caption: Supplemental Material

Genes (121): ADCY1, ADCY8, ADH5, ADH7, ADRB1, AKT2, AKT3, ALDH2, ANAPC2, AP1G1, AP2A1, APBB1IP, ATP6V0A4, B4GALT2, BCAR1, BCAT1, BMP2, BMP8B, CACNA1F, CACNG6, CALM3, CALML4, CAMK2B, CAMK4, CHUK, COL11A1, CPT1A, CREB3L2, CREB3L3, CTNNA1, CTSB, CUL7, CYCS, DGKA, DPYS, DTYMK, EHHADH, EIF4E, EPHA6, FGF5, FZD5, G6PC3, GAB2, GNAS, GNGT1, GPC4, GRIN2C, GRM5, GSTK1, HACD1, HDAC1, HRAS, HSP90AA1, HSPA8, IGF1R, IL17RB, IL27RA, ITGA11, ITGA2B, ITPR1, JAK3, KRAS, LCLAT1, LIPE, LTA, MAP3K5, MAPK1, MLYCD, MPI, MYF5, MYL12A, NCK2, NFKBIA, NOTCH1, NPY1R, P4HA2, PDE4A, PDGFRB, PFKP, PLA2G4B, PLA2G4F, PLCB1, PLCB2, PLCB3, PLCB4, POLE, PPA2, PPP2R5B, PPP3CA, PPP3CC, PRKACA, PRKCG, PRKG1, PRL, PTCRA, PTK2, RAB7B, RBPJ, RHOT1, RIOK1, RPL23, SCD5, SELPLG, SERPINB5, SH3GL3, SMO, SRC, SRM, SRSF9, STAT3, STK4, TAP1, TICAM2, TNFAIP3, TRAF2, TRAK2, TSC1, TSPO, TUBA1B, UBE2I, WDR82
Column: supp_gr.240093.118_Supplemental_Table_S5.xlsx-C-Unnamed_51
Caption: Supplemental Material

Genes (123): ACACB, ACTN4, ADCY1, ADCY5, ADCY7, ADCY8, ADSS2, AGPAT1, AKT3, AMT, ATP6V1H, BCL10, BCL2, BDKRB2, BMP4, CACNA1D, CALM3, CD44, CDC20, CDC34, CFL1, CHRNA3, CLDN11, COL4A1, COL9A3, COX7A2, CREB3L1, CRTC2, CSF2, CSNK1E, CYP8B1, DAPK2, DDC, DDX39B, DRD2, DROSHA, EIF2AK4, EIF5, ENAH, ERBB2, EXOSC10, FER, FGF8, FOSB, FZD4, GABBR2, GABRA6, GABRB1, GLI1, GNAI2, GRIA1, GSTA3, GSTM3, HIBCH, HK1, HSD17B1, IFNA6, IGF1, IKBKG, INHBC, IRF7, ITGB2, ITK, ITPR1, ITPR2, MAP2K1, MAPK1, MCOLN1, MIOX, MTMR14, MYL6B, NAT8, NFATC3, NOS3, NRAS, NSD2, ORAI2, P4HA3, PCK2, PDE4C, PDGFD, PEMT, PEX26, PIK3CA, PIK3R1, PKD1L3, PLA2G4E, PLD1, POMC, PPARGC1A, PPP2CA, PPP2R2B, PRKACA, PRKAG2, PRKCB, PRKCD, PRKG2, PSTK, PTGS2, RAF1, RELA, RIPK3, RNF125, RPS6KB2, SCD, SEH1L, SELP, SERPINE1, SH3BP2, SHC4, SLC17A7, SLC4A4, SLC9A1, SOCS6, SPHK2, SRSF1, SSTR1, TKT, TLN1, TREM2, TYMS, VAMP2, VAV2
Column: supp_gr.240093.118_Supplemental_Table_S5.xlsx-C-Unnamed_52
Caption: Supplemental Material

Genes (121): ACOX1, ACSL5, ADCY2, ADCY9, ADH7, ADRA1A, ADRB2, AGAP3, AGXT, ALDH3A2, ALDH3B2, ALDH7A1, AP2B1, AP4S1, ATM, ATP6AP1, AXIN1, BDKRB2, BMPR2, CACNA1C, CALM3, CALML4, CAMK2B, CAMKK2, CCKAR, CCNB2, CD24, CDC26, CDC42, CLDN9, COL1A2, COL6A5, CPLX3, CREB3L4, CYP19A1, DGKZ, DHX36, DLL1, DOCK1, E2F4, EPHX2, ERO1B, GABRB3, GAST, GLDC, GNAI2, GNAI3, GNAQ, GNG8, GSTA2, HSD11B1, HSPA8, IL10RA, IL5, INPPL1, IRAK1, ITPKC, JAK1, KCNN2, KLRC3, MAP3K7, MAP3K8, MAPK8, MET, MOS, MTOR, MYC, MYO10, NFATC1, NPRL3, P2RY6, PDGFA, PDPK1, PIK3CD, PLA2G4B, PLCB3, PLCB4, PLD2, PLOD1, POLR2G, POLR2H, POLR3B, POP7, PPP2R2B, PPP2R5B, PPP3CA, PPP3R2, PRF1, PRKAB1, PRKACB, PRKCA, PRKCG, RAF1, RAN, RB1, RELN, RPS20, RPS6KA3, RPS6KB1, RUBCN, RXRA, RYR2, SHC2, SHC3, SLC1A1, SNAI2, SP1, SRSF7, STAT1, TBK1, TIMP1, TNFSF13B, TRAF5, TSHR, UBE2G2, UPF1, VAV1, VEGFB, WNT8B, XCR1, XDH
Column: supp_gr.240093.118_Supplemental_Table_S5.xlsx-C-Unnamed_53
Caption: Supplemental Material

Genes (113): ADCY2, ADCY4, ADCY7, ADORA2A, ADRB3, ALDH3A2, ALDH3B2, ALOX15, ANAPC7, AP2S1, ARG1, ATP1A4, ATP1B1, ATP1B3, ATP6AP1, BCL2L1, BRAF, CAB39, CALM1, CALM3, CAMK4, CCNB1, CCNE1, CDK1, CHAT, CLDN1, COL4A2, COX7A2, CPSF7, CREB5, DCP1A, DLL1, EIF2AK3, F2R, FCER1G, FGF7, FOS, FSHB, FZD8, GLI2, GRB2, GRIA2, HADHA, HMGCS2, HRAS, HTR7, IFI30, IFNA14, IFNGR1, IGF1R, IKBKB, INPP5D, ITGA6, ITGB7, ITPR1, KRAS, LCLAT1, LCN2, LMO7, MAML1, MAPK14, ME3, NOS1, NOS2, NTRK1, NXF2, P2RX4, PARD6A, PCCA, PDE8B, PEX5L, PFKL, PI4K2A, PIK3CB, PIK3R1, PIK3R3, PLA2G4D, PLCB4, PLIN1, PPP2R2D, PPP3CC, PRKAB2, PRKACA, PRKCB, PRKCD, PRKG2, PTK2B, RAC1, RBX1, RELA, RHEB, RPS6KB2, RRAGD, RRAS2, SERPINA5, SLC38A5, SLC4A2, SLC8A2, SNRPB2, SPHK1, TARS2, TLR4, TNR, TPH2, TRADD, UBE2D1, UGGT2, UGT1A1, UPP2, UQCR11, VAV3, WNT6, ZAP70
Column: supp_gr.240093.118_Supplemental_Table_S5.xlsx-C-Unnamed_54
Caption: Supplemental Material

Genes (116): AASS, ACACA, ACOX2, ADCY9, ADH1A, AGK, AKT2, ALOX12, ARAF, ARPC1A, ARSA, ATF6, ATP4B, ATP6V1F, AUH, BAAT, BAD, BDKRB2, BIRC3, BMP2, CACNA1C, CAMK1, CANT1, CD3G, CDC16, CGA, CHKB, CSF2, CSNK2B, CXCR6, CYFIP1, CYSLTR2, DARS2, DLG1, DYNC1LI1, EP300, ESR1, FBP1, FGF5, FMO5, FOXO3, FXYD2, GBP3, GNA13, GNAI2, GUCY1B1, IKBKE, IP6K3, IRS1, JUN, KIF5C, LLGL1, LYN, MAPK10, MATK, MDM2, MLYCD, MRPS6, MS4A2, MT-CO2, MTOR, NCF1, NDUFB4, NFATC2, NRAS, ORC4, OTC, PARN, PCK1, PDE3B, PDGFA, PDGFC, PIAS2, PIK3C2A, PIK3R1, PIK3R3, PLA2G2E, PLA2G4B, PLAAT3, PLCB1, PLCB2, PLCB3, PLCG1, PLCG2, PPP2R1A, PRKACB, PRKCA, PSME3, PTGER4, PTGS2, PTH1R, PTPN7, RHOA, RPS6KA6, SELE, SESN2, SHC2, SLC26A3, SMAD3, SMAD4, SNX5, SOD1, SRC, SUMO2, TBKBP1, TCF7L2, THBS2, THOC2, TRADD, TUBA1B, TXNRD2, UBE2D3, UGT1A10, UTP14A, WNT5B, YWHAB
Column: supp_gr.240093.118_Supplemental_Table_S5.xlsx-C-Unnamed_55
Caption: Supplemental Material

Genes (114): ABCD4, ACP2, ACSBG1, ACVR2A, ADCY2, ADCY3, ADCY5, ADIPOR2, AKT1, AKT2, ATF1, ATP1A1, ATP1A2, ATP2B3, ATP6V1F, ATP6V1G1, BCL2, CACNA1S, CALM2, CALML3, CAMK2B, CAPN1, CBR1, CD8B, CDC23, COL6A6, COX7B2, CREB5, CREBBP, CYP1A2, DGKQ, FXYD1, FYN, FZD2, G6PC3, GABRG3, GCK, GLUD1, GNA12, GNA13, GNAI1, GNAO1, GNB1, GNG12, GPAM, GSTA1, GSTA4, GUCY1A2, HK2, IDH3G, ITPR3, JAK1, KMT5A, LAMB3, LBP, LPAR1, LPIN2, MAML2, MAPK11, MMP9, MTMR7, MYH6, MYL7, NCK1, NDUFA3, NTPCR, NUP214, OXT, PDPK1, PIK3CD, PIK3R1, PIK3R2, PIK3R3, PITX2, PLA2G4A, PLA2G4E, PLCB1, POLR3C, PPM1D, PPP2R3C, PPP2R5A, PPP3CA, PPP3R1, PRKAB1, PRKAG1, PRKCE, PRKCI, RAC3, RAF1, RASGRP2, RB1, RGS2, RPL12, RPS6KA6, RPS6KB2, RPTOR, SERPING1, SHH, SLC12A5, SOCS1, SOS2, STIM1, TAS1R2, TNFRSF1A, TP53, U2AF1L4, USP8, VEGFC, WASL, WIPF2, WNT10B, XRN2, ZAP70, ZCCHC7
Column: supp_gr.240093.118_Supplemental_Table_S5.xlsx-C-Unnamed_56
Caption: Supplemental Material

Genes (118): AADAT, ABCD3, ABL1, ACTB, ADCY2, ADORA1, AFDN, AKT1, AKT1S1, ALDH9A1, ARAF, ATG9A, ATP5MF, ATP6V1H, BAD, BMP4, BRAF, BRCA1, C6, CACNA1G, CACNA2D1, CACNA2D3, CANX, CARD11, CCL11, CD6, CELA3B, CLDN19, CREB3L3, CREB3L4, CTSL, CXCR3, CYP1A1, DDC, DIS3, DRD4, DUT, ENO2, FLT4, FYN, FZD6, GABRA2, GLI1, GNAI2, GNAQ, GNB4, GNG13, GNGT2, GP5, GP6, GPAT2, GSTT1, GUCY1A1, GUCY1B1, HRAS, IDH1, IFNA6, IKBKB, ITPR1, KCNMB4, KRAS, LEP, LPIN2, LTA4H, MAP3K14, MAPK3, MDM2, MEF2C, MGST3, MMP9, MRPL22, MYLK4, NFATC1, NOTCH1, NPNT, NSF, NT5C, PAK1, PAX8, PDHB, PIK3CA, PIK3CD, PIK3R2, PLA2G4A, PLA2G4D, PLA2G4E, PLCD1, PLCL1, PLK4, PPP1R3C, PPP4C, PRKAA2, PRKCG, PTPN11, RGL2, RNGTT, RXRB, SLC22A7, SLC36A1, SMN1, SNX2, SOCS1, SPP1, STIM2, TCF7L1, TFDP1, TIRAP, TJP3, TNF, TP53, TRAF2, TRPV2, U2SURP, UGT2A3, USP25, WIPI2, WNT10A, YWHAZ
Column: supp_gr.240093.118_Supplemental_Table_S5.xlsx-C-Unnamed_57
Caption: Supplemental Material

Genes (113): AADAT, ADCY1, ADCY10, ADCY3, ATP1B3, ATP6V0A2, BAG4, BCL2, BDKRB2, BMPR2, CALM3, CALML3, CCR5, CDH3, CHAD, CLDN24, COX7A1, CPA2, CREB3, CYP7A1, DHX8, DKK2, EGFR, EIF2S1, ENO1, ERBB3, FGF2, FGF7, GCK, GK, GNAI2, GNAS, GNG11, GNG3, GOT2, GPAM, GPD1L, GPR50, GPX1, GPX7, GSK3B, GSTP1, GUCY1B1, HTR2A, HTR2B, IKBKG, IL18, IL20RA, IL27RA, INPP5D, ITGA2, ITGA9, ITPR1, JARID2, KARS1, KCNJ14, LDLR, LMNB1, MAGI2, MAP2K1, MAP3K13, MAPKAP1, MEF2B, MRPS16, MTOR, MYH13, NDUFA9, NLK, NPPA, PAN3, PDHA1, PEX14, PIDD1, PIK3CA, PIK3CD, PIK3R3, PKM, PKMYT1, PLA2G4A, PLCB3, PLD2, POLD1, PPP2R5C, PPP3R2, PRKCA, PRKCB, PRKCG, PRKCQ, PROS1, PTCH1, PTGIS, RAC3, RAF1, RELA, RFX5, RIPK1, ROCK1, RXRG, SLC18A2, SMAD4, SRC, SSR3, STAT5B, SYNJ1, TAB2, TCF7L2, TGFA, TUBB4B, TYRP1, UBE2O, VCL, VPS35, ZBP1
Column: supp_gr.240093.118_Supplemental_Table_S5.xlsx-C-Unnamed_58
Caption: Supplemental Material

Genes (114): ADCY6, ADCY7, ADRB1, AKT1, ALDH1B1, ALDOA, ALOX5AP, ANGPT2, ATG3, ATP1B1, ATP2B1, ATP6V0A2, AVPR1B, BAG1, BAX, BDKRB1, BMP6, BUB1, CACNA1A, CACNA1F, CACNG8, CAMK2D, CASP8, CCR4, CD7, CD72, CDC25A, CGA, COMP, CPT1C, CSNK2B, CTSK, CTSZ, DLL4, ECH1, EGF, EGFR, EP300, FADS2, FCGR1A, FLOT2, GAA, GNAI3, GNAQ, GNB5, GNG2, GPT2, GSTM1, HSPA1L, HSPA2, HSPA9, IFIH1, IFNAR1, IKBKG, IL2RA, IL7R, IRF4, IRS2, ITGA7, ITPKA, ITPR2, ITPR3, LAMC1, LPIN3, MAP2K2, MED30, MPP4, MRC2, MRPL23, MYLK2, NDUFS6, NOS1AP, NRAS, NT5C2, NUP93, PDE6G, PI4K2B, PLA2G4D, PLA2G4E, PLCD3, PLCG1, PLD2, POLR3F, PPP2R5D, PRKAA1, PRKCD, PRPS1, PTPN11, RAF1, RARS2, RASSF1, RICTOR, RNMT, SCARB1, SCNN1A, SETD3, SETD7, SIRT1, SLC38A2, SLC8A1, SMS, SNRPA1, SRGAP3, SSX2IP, STAM2, STRADA, TBC1D15, TCOF1, TNFAIP3, TNNI3, TRAF5, UBE3A, WNT1, WNT4
Column: supp_gr.240093.118_Supplemental_Table_S5.xlsx-C-Unnamed_59
Caption: Supplemental Material

Genes (121): ABCC2, ADCY7, ADCYAP1R1, AKT1, AKT3, ANAPC11, ASAP3, ATF2, BCL2, C9, CACNA1B, CACNA1D, CALM2, CALML4, CASP9, CD8A, CDH4, CFTR, CLDN8, CNOT6L, COL9A1, COP1, COX6A1, CRKL, CSF3, CSNK2A2, CSTF2T, CYP11A1, CYP1A1, DGKB, DHDH, DHX58, DOCK4, DVL1, EEF2K, ELK1, EZR, FARSA, FASLG, FCER1G, FGFR3, FLNB, FOXO3, FXR2, G6PC2, GABRR2, GADD45B, GNAQ, GNG4, GNGT1, GP1BB, GPX1, GRIA4, GSK3B, GSTP1, GUCY1A2, HBEGF, HRAS, HSPA8, IDH3B, IFNE, IFNG, IFNGR1, IKBKG, IL1B, IPPK, ITGA1, ITPKB, JUN, JUND, KCNE3, KIF5A, MAP2K1, MAPK9, MBOAT2, ME1, NDUFB11, NDUFB6, NFKBIB, NODAL, NOS3, PGAM2, PGK1, PIK3CD, PIPOX, PLA2G2E, PLCG2, POLR1F, PPP1R1A, PPP2R2D, PRIM1, PRKAA2, PRKCA, PRKCG, PRKG1, PTK2B, PTPN11, PTPN6, RASA3, RBM22, RCHY1, RELA, RHOA, RPL34, RPS6KA1, SBDS, SETD2, SLC2A2, SMC1A, SMC1B, SMPD1, SNAP25, SPHK1, SRD5A1, TAB2, TSC1, TSHR, UGT1A9, ULK2, WNT5A, WNT7A
Column: supp_gr.240093.118_Supplemental_Table_S5.xlsx-C-Unnamed_60
Caption: Supplemental Material

Genes (112): ACACB, ADCY5, ALDH3A1, ATP2A1, ATP2A2, ATP6V0D1, ATP6V1B1, BTC, CACNA1H, CALML3, CAMK2A, CAMK2B, CCNA2, CCND2, CD55, CDKN2D, CNOT1, COX7A2L, CREB1, CREB3L1, CRTC2, CUL1, DGKE, DLD, DRD3, DVL3, EIF2S1, EIF4EBP1, ELOB, FABP1, FGF18, FXYD2, GABRA5, GABRQ, GNA13, GNAO1, GOT1, GPX4, GRB2, GRIA1, HBEGF, HGSNAT, HNRNPU, HRAS, IL18, IL1R1, IL3RA, IL9, INPP5D, IPMK, IRF3, IRS4, ITGA7, ITGB1, ITGB2, ITPR1, JAK1, JUN, KAT2A, KCNJ16, KCNK5, LDHC, LEF1, LHCGR, MAP2K1, MAPK11, MAPK12, MAPK13, MAPK14, MAPK9, MDM2, MEP1B, MRPL30, NDUFS5, NFATC2, NFKBIB, NFYA, NOS2, NUP188, PDGFRB, PIK3CB, PIK3R2, PIK3R3, PLA2G12B, PLA2G4D, PLA2G4E, PLCB1, PLCB3, POLR1A, PPP2R1B, PPP2R2D, PRIM2, PRKAA1, PRKACA, PRKCG, PRKCQ, RBM8A, RELA, RRAS2, RYR2, SCTR, SLC17A5, SNU13, SOS1, TARS1, TGFB1, TNNC1, TRAF2, TRPC5, TTI1, ZAP70, ZMAT3
Column: supp_gr.240093.118_Supplemental_Table_S5.xlsx-C-Unnamed_61
Caption: Supplemental Material

Genes (106): ACVR1C, ADCY3, ADCY9, ARRB2, ATP2A2, ATP2B2, ATP2B4, ATP6V0D1, ATP6V1H, BAD, BCAS2, BLNK, BRAF, CALM1, CAMK2A, CAMK4, CANX, CARD14, CASP3, CCNB2, CCR1, CD3E, CDC42, CDKN2A, CFD, CPT1A, CREB1, CREB3, CSF3R, EIF4A3, EIF4E2, EIF4EBP2, ENTPD1, FBP1, FBP2, FCF1, FZD1, GABARAPL1, GABRB2, GLS2, GNAQ, GNB3, GRIA2, HAO2, HPGDS, HSD17B4, HSP90AB1, IKBKG, ITGA11, ITGA8, ITGB3, KCNJ9, KRAS, LDLR, LSM7, LTB4R2, MAP2K1, MAP2K2, MAP2K4, MAP2K7, MAPK1, MAPK10, MAPK11, MUC5B, MYLK3, NFATC1, NGEF, NKD2, NPC2, PAH, PDGFA, PDGFC, PIK3CA, PIK3CG, PIK3R1, PLA2G2C, PLA2G4C, PLA2G4D, PLA2G4E, PLCB1, PLD2, POLR3E, PPP2CB, PPP2R5B, PRCP, PRKCB, PRKCG, PRKN, PTPN1, RAC3, RAF1, RIGI, ROCK2, RPRM, RPS6, RYR2, SCD5, SCRIB, SOCS3, SPTA1, SRC, TBC1D7, TRNP1, UQCRC2, UVRAG, VEGFA
Column: supp_gr.240093.118_Supplemental_Table_S5.xlsx-C-Unnamed_62
Caption: Supplemental Material

Genes (111): ACP1, ADCY7, ADRA1B, ADRB3, AKT2, AKT3, ALDOB, ATF4, ATP1A1, ATP1A4, ATP2B1, ATP5F1E, ATP6V1C2, ATP6V1E1, BAX, C8G, CACNA1F, CALML4, CALR, CBLC, CCL11, CCNB1, CD14, CHRD, CHRM3, CHUK, CRLS1, CSNK2A1, CTSD, CYP1B1, DRD1, DRD2, EIF2B1, FOLH1, FRMD6, FZD5, GAB1, GAD1, GAPDH, GNAI1, GNB4, GRM1, GRM4, GSTA1, HMGCR, HMMR, ICOS, IFNA2, IFNA5, IKBKB, IL6R, INPP5D, INPPL1, IRS4, ITGB5, JAM2, KCNJ9, MAOB, MAP2K2, MAP2K6, MAP3K1, MAPK14, MAPK3, MAPK8, MAPK9, MED16, MET, MTOR, MYL9, NGFR, NME7, PAN2, PDE7A, PEX12, PIK3C2G, PIK3R3, PLA2G2E, PLA2G4D, PLA2G4E, PLCB3, PLCB4, PPP2R1B, PPP2R5A, PPP3CA, PPP3CC, PRKCA, PRKCB, PRMT1, RAC1, RHEB, RIF1, RPP38, RPS6KA5, S1PR5, SF3B2, SLC1A5, SLC27A5, SMG1, SOS1, SOS2, SSTR2, STAG3, STAT5B, TAOK3, TIAM1, TKTL2, TNF, TNFSF10, TUBA1A, UBQLN1, UGT1A10
Column: supp_gr.240093.118_Supplemental_Table_S5.xlsx-C-Unnamed_63
Caption: Supplemental Material

Genes (110): ABCC3, ADCY2, ADRA1A, ATP1A1, ATP1B1, CACNA1A, CACNA1D, CALM1, CALM2, CALML4, CAMK2A, CAMK2G, CCNB1, CDC16, CDKN1A, CLDN17, CLDN18, COL4A4, COX5A, CPLX1, CREB3L1, CREB3L2, CSNK2A1, CTH, CTRL, CYP27A1, DDX39B, DMBT1, DNM1, DUSP9, ERC1, EZR, FARSB, FGD1, FMO2, FXR1, GABRA1, GLRA3, GNAT3, GNG13, GNG2, GPX6, GSTT1, GYS2, IFNA7, IL17RA, IL1A, IRS4, ITGA10, ITGA2B, ITGB2, JUN, KCNJ9, KRAS, LAT, LEP, LIFR, LTBR, MANBA, MAP2K2, MAPK10, MAPK12, MAPK8, MBOAT7, MED27, MTMR14, MVK, NCK2, NDUFB5, NFKB1, NUDT16, OPTN, P2RY1, PFKL, PFKM, PIK3CA, PIK3CB, PIK3R1, PIK3R2, PIP5K1B, PLA2G4E, PLCB2, PLCG1, POLR1C, PPIP5K2, PPP1R12A, PPP2CA, PPP2CB, PRIM1, PRKAA2, PRKACA, PRKACB, PRKCE, RAC1, RPL27A, RPS6KA3, SLC2A2, SMAD2, SOCS5, SPTAN1, SSR1, STAT1, TGFB1, TUBAL3, TUBB3, VWF, WASL, WEE2, WNT3A, YAP1
Column: supp_gr.240093.118_Supplemental_Table_S5.xlsx-C-Unnamed_64
Caption: Supplemental Material

Genes (105): AARS1, ACTG1, ADCY1, ADCY2, ADCY6, ADCY7, ADCY9, AKT1, AMHR2, AOX1, AP1B1, APC2, ATG9A, ATP1A1, ATP2B2, BDNF, CACNA2D2, CACNG1, CALM2, CAMKK2, CASP4, CDC25C, CDKN1C, CDKN2A, CHAD, CHMP1B, COL9A2, COX5A, CPEB1, CREB3L2, CTF1, CXCL12, EDNRA, EGF, EIF2AK1, EIF4B, EIF4E1B, F11, FCER1A, FZD1, GK2, GNAI2, GNAQ, GNB2, GNG11, GSTM1, H6PD, HSD17B7, IFNA2, IFNGR1, IL6, INPPL1, JAK1, KCNJ2, KCNMB4, KRAS, LIMK1, LLGL2, LSM4, MAP2K4, MAPK1, MAPK12, MAPK13, MAPK14, MAPK3, MAPK6, MAPK8, MYLK4, NAGS, NGF, NLRX1, NRAS, NRG2, NT5C, NUDT21, NXF3, NXT2, P2RX1, PAPSS2, PCGF2, PFKP, PLA2G4D, PLA2G4E, PLCB4, PLCH1, PLD3, PPP2R5D, PRKACA, PRKACB, PRKCG, RASA1, RASGRP3, RPS27L, RPTOR, RRAS2, SCD, SLC10A1, SLC18A2, SLC9A1, SV2C, TOB1, TTF2, VHL, WNT2, WNT4
Column: supp_gr.240093.118_Supplemental_Table_S5.xlsx-C-Unnamed_65
Caption: Supplemental Material

Genes (108): ACTC1, ACY1, ADCY1, ADCY3, AKT2, ALDH3A1, ATF4, ATF6B, ATP1A3, ATP1B1, ATP5ME, ATP6V1H, BCL2, BMPR1A, CACNA1I, CACNG5, CACNG7, CASP9, CCNB2, CCR8, CD247, CDC23, COL1A2, COP1, CSTF1, CTNNA3, CYBB, CYP1A1, CYP2E1, DVL3, EHD3, EIF2B2, EMG1, FGB, FGF12, FGFR3, FLT3, G6PC3, GABARAPL2, GMPPA, GNAI2, GNB4, GPX3, GRIA4, GRIN2C, GUCY1B1, HSPA1B, HTR6, IARS2, IDNK, IDUA, IFITM1, IFNA1, IFNA2, IKBKB, IL17F, IL22RA2, INSR, IRS1, JAK1, KCNJ3, KIT, KNG1, KRAS, LPO, LSM4, MAP2K6, MAP2K7, MAPK1, MAPK11, MAPK14, MMP3, MYLK, NLK, PAK3, PARD6A, PCK2, PDHA1, PDIA4, PI4KA, PIK3CD, PIK3R3, PLA2G6, PLCB1, PLCB3, PLCB4, PLCG2, PLD1, POLD1, POLR1A, PRKCZ, RAF1, RASSF5, RCAN1, SLC22A1, SLC27A2, SLC32A1, SNRPF, SOS1, TAB1, TACR3, TGFBR2, TRAF2, TRAF3, VDAC1, WIPI1, WNT2, WNT7B
Column: supp_gr.240093.118_Supplemental_Table_S5.xlsx-C-Unnamed_66
Caption: Supplemental Material

Genes (99): ABCB4, ACOX1, ACTB, ADCY4, ADCY9, ADRB1, AKT2, BCL2, CACNA1H, CALML4, CAMK2B, CD247, CDKN2C, CLDN19, CLDN2, CNTF, CREB3L3, CSF3, CTSB, DCP1B, DGKZ, DNAJA2, E2F3, EGFR, EIF4E, G6PC1, GLP1R, GNA13, GNAI1, GNAI3, GNB3, GNG8, GPHN, GRM1, GUCY1A1, HK2, HRAS, HTR5A, IFNG, IGF1, ITGAX, ITGB1, ITPR3, JAK2, KCNJ6, KCNQ1, LAMB1, LRP2, M6PR, MALT1, MAP2K1, MAP2K6, MAP3K2, MAPK1, MAPK11, MAPK12, MAPK3, MAPK9, MTMR3, NAPSA, NECTIN2, NMNAT3, NOP10, NPR1, NTF4, OGDH, PAK5, PDE1A, PDPK1, PGA5, PIK3R1, PIK3R2, PLA2G1B, PLA2G3, PLCB2, PLCD3, PLCG2, PLPP3, POLR3E, PPP1R12A, PPP2R1B, PPP3CB, PRKN, PTEN, PYGL, S1PR3, SAV1, SEMA6D, SNX4, TAT, TCF7L1, THPO, TRAF2, TSC2, TXNL4A, UGT1A9, UGT2A3, ULK1, UQCRB
Column: supp_gr.240093.118_Supplemental_Table_S5.xlsx-C-Unnamed_67
Caption: Supplemental Material

Genes (100): ABCA2, ACSL1, ACSS2, ADCY3, ALDH1B1, ALOX12B, ATF4, ATG12, ATP1B2, ATP5MG, ATP6V1G1, AVPR1B, AXIN2, CAMK2B, CCNB2, CERS2, CHRM3, CLCA1, CREB3L3, CSF2RA, CTSS, E2F1, EDC3, EPHA5, F5, FOS, GABARAPL1, GABRE, GNB3, GNG10, GRB2, GSTP1, HMGCR, HSP90AB1, IFNA13, IGF1R, IKBKG, IL17F, INPP5D, ITGA10, ITGA2B, ITPR1, ITPR3, KCNJ15, KCNN1, KIT, LHCGR, LPAR5, MAP2K2, MAP3K3, MAPK11, MAPK13, MAPK3, MRPS14, MTR, NFKB1, NFKBIB, NRAS, NUP98, NXF1, PARVG, PDGFRB, PEX10, PIK3C2G, PIK3CG, PLAAT3, PLCD3, POLR2A, PPP2R5E, PPP3CA, PPP3CB, PRKCB, PRKCD, PTDSS1, PTGS2, PXN, PYGB, RAB11B, RAB5B, RAC1, RAF1, RASA2, RELA, RHEB, ROCK2, SF3A1, SIRPA, SLC1A2, SLC3A1, SOS2, SPDYA, SRC, TGFBR2, TLR4, TRAF6, WAS, WNT4, WNT7A, WNT7B, ZFYVE9
Column: supp_gr.240093.118_Supplemental_Table_S5.xlsx-C-Unnamed_68
Caption: Supplemental Material

Genes (104): ADCY1, ADCY6, ADCY8, ADCY9, ADPRM, AIFM1, AMACR, ANAPC1, AP2B1, ARHGAP35, ATF4, BCO1, BRAF, CACNA1S, CACNG4, CALM1, CASP8, CCL19, CCL28, CCNA2, CCND1, CISH, COL1A2, CPT1B, CREB1, CREB3, CREB3L2, CYP11B1, DAPP1, DAZAP1, DGKE, DIS3L, EIF2AK4, ENTPD6, ESPL1, F2R, FOS, GABRG1, GABRQ, GCK, GLP1R, GLUL, GPX5, GRB2, GRM8, GUCY1A1, ICAM1, ID3, IFNA1, IKBKB, IKBKG, IL12B, IL1RAP, ILK, IP6K2, ITGB7, ITPR1, JAM2, JUN, KLRC2, KRAS, LGMN, MAP2K1, MAPK10, MAPK3, MT-CO1, MYL2, NCBP1, NDUFB3, NFATC2, NFKBIB, NGLY1, NRAS, NTN3, PF4, PI4KA, PIK3R1, POLR1D, PRKAB1, PRKACB, PRKCA, PRKCB, PRL, PTGER2, PUF60, RAC2, RAF1, RASGRP1, RCL1, RPL32, RYR1, SDHC, SERPINE1, SESN1, SGMS1, SHC4, SMAD3, STAT5B, SULT2A1, TH, TIGIT, TRAF3, TRIM32, VWF
Column: supp_gr.240093.118_Supplemental_Table_S5.xlsx-C-Unnamed_69
Caption: Supplemental Material

Genes (92): ACSL3, ADCY7, AKT2, AKT3, ALYREF, APC2, AQP5, ATP1A1, ATP1B2, ATP6V0D2, AXIN2, B2M, BMP7, CASP3, CDK5, COL9A1, COL9A2, CREB3L2, CTNNB1, CTNND1, CXCL3, DCXR, DHRS4, DNAJA1, DNM2, EIF4EBP1, ESRRB, GADD45G, GAPDH, GNAI3, GNAS, GNB4, GNG7, GNGT2, GRIN2A, HRAS, IFNG, IL12B, IL6R, INPPL1, ITGA1, ITGAL, ITGB5, ITPKA, IYD, KCNJ9, KRAS, LPAR1, LSM8, MAD2L1, MAP2K2, MAPK3, MAPK9, MCM5, MED17, MTNR1A, NFKBIE, NRG4, NT5C1A, PABPN1, PDE1C, PDGFC, PEX3, PFKL, PIK3CB, PIK3R6, PLCD4, PLCG1, PNPLA6, POLR3K, PPP1R12A, PPP3R2, PTPN6, RAB31, ROCK1, RRAGB, RYR2, SCN4B, SERPINE1, SHC1, SHC2, SLC2A1, SLC5A7, SRC, SRD5A2, SULT2A1, TCF7L2, TFRC, TRAF6, TUBB3, UQCRH, VDAC2
Column: supp_gr.240093.118_Supplemental_Table_S5.xlsx-C-Unnamed_70
Caption: Supplemental Material

Genes (101): ACTN1, ADCY1, ADCY6, ADCY7, ADCY8, ALB, ALDOA, ANAPC11, APRT, ATP1A3, ATP6V0C, BIK, CAB39L, CALM2, CALML4, CAT, CD3E, CD5, CPA1, CPT2, CTSO, DGKH, DRD1, DYNC1I2, F9, GABRA2, GNB1, GRB2, HRAS, HSD17B3, IKBKB, IL12RB1, IL21R, INSR, IPMK, ITGA6, ITGA9, ITGAV, ITPR3, KCNJ10, KCNJ6, KCNQ3, KRAS, LHB, LRP5, LTB, MAPK14, MAPK3, MAPK7, MAPK9, MAT2A, MED4, MEF2A, MLST8, MYL12A, MYLK, NDC1, NFE2L2, OAS2, OCRL, OTX1, PATL1, PDE3A, PDGFD, PDK1, PGAM2, PIK3R3, PML, POLR2G, PPP1CC, PPP2CA, PPP2R2D, PPP3CB, PRKCA, PRKCB, PTGES3, PTGIR, PTPRB, REC8, RHOA, RPS24, RPS6, RPS6KA5, RPS6KB1, RYR2, SCIN, SGPL1, SHC1, SHC2, SLC51A, SRR, SRSF6, TBK1, TJP1, TPM4, TRAF6, TUBAL3, UGT1A5, VAV3, WNT10B, WNT3
Column: supp_gr.240093.118_Supplemental_Table_S5.xlsx-C-Unnamed_71
Caption: Supplemental Material

Genes (97): ABCB11, ACTA2, ACTN4, ADCY1, ADCY4, ADCYAP1, ADORA2B, AKT1, ANAPC10, ATF4, ATP1B1, ATP2B3, BCL2, BMS1, CACNA1C, CACNA1D, CACNA1F, CAMK1, CAMK2A, CAMK2D, CAMK2G, CAPN2, CBLB, CCL28, CCND1, CCR8, CD3G, CDK7, CLDN16, CLIP1, COL5A3, CREB1, CSF2, CYP2S1, DUOX2, EFNA3, EFNB3, EIF4EBP3, ENO2, ENTPD3, EP300, FKBP4, GADD45G, GNAI3, GNB3, GOT1, GRIK4, IL6, INPP5K, IPPK, IQSEC3, ITGA1, ITGA7, ITPR2, JUN, KLHL9, MAP2K7, MAPK1, MAPK3, MTREX, MYLK, NFASC, NOTCH3, NPR2, PARD6B, PCYT1B, PDE1A, PEX7, PGK1, PIK3CB, PIK3R2, PLA2G2A, PLA2G4E, PLCZ1, POLE, PORCN, PPP1CB, PRKAA1, PRKACA, PRKCG, PROC, PTAFR, RAF1, ROCK2, SCD5, SCNN1B, SF3B1, SHC3, SLC11A1, TAB3, TKTL2, UGT2A2, UQCRH, VAV1, WHAMM, WNT10A, ZFYVE16
Column: supp_gr.240093.118_Supplemental_Table_S5.xlsx-C-Unnamed_72
Caption: Supplemental Material

Genes (100): ADCY3, ADCY5, ADCY6, ADCY7, ADIPOR1, AGTR2, AKT2, ALDH18A1, ATF2, ATP5MC3, BRAF, CACNA1B, CACNA1D, CACNA1F, CACNA1S, CALM3, CALML3, CARD11, CASP3, CCL22, CCL4, CDIPT, CHRNA4, CHUK, CNDP1, COL6A6, CTNNA2, CTSC, CYBB, DDIT4, DGUOK, DHRS4, DLL3, EIF4EBP1, EPHB3, ERBB2, FBXO43, FXYD2, G6PC3, GNB4, GP5, GPT2, GRIA4, GRIN1, GRIN2B, GRM1, GSR, GYS1, HCAR2, HSPA5, HTR3A, ID2, IL12RB1, IL2RA, INSR, ITGB2, KRAS, KRIT1, LAMB3, MAP2K2, MAPK12, MAPK14, MAPK8, MASP2, MKNK1, MMP13, MMP2, MSN, NEDD4, NFATC3, NOL6, PARD6A, PIK3R2, PIP5K1C, PLA2G12A, PLCB1, PLPP2, PLTP, POLD2, POM121, PPARA, PPARG, PPP2R1A, PRKACA, PRKD2, PRKG1, PRPF19, RBM8A, RPE65, RPS6KA6, SHC1, SLC4A2, SLC51B, SMAD1, SMAD4, TELO2, TNF, TNFSF10, VASP, WEE1
Column: supp_gr.240093.118_Supplemental_Table_S5.xlsx-C-Unnamed_73
Caption: Supplemental Material

Genes (92): ACTB, ADCY3, ADCY6, ADH4, ADRB1, AKT2, AMH, APP, ATIC, ATP1B1, ATP6V0C, BMPR1B, CACNA1C, CACNG1, CALM2, CAMK2B, CANT1, CD36, CD9, COL9A3, CREB3, CRK, CSNK2A1, DNAJC5G, EGF, EIF4A3, ELF5, ELOB, FGF14, FOSL2, FOXP3, GEMIN6, GNB5, GNG5, GNG8, GSK3B, HSP90AA1, HSPA4, HSPB1, IDH3A, IFNL2, IL13, IL1B, IRS2, JAM3, KCNJ3, KLKB1, LAMC1, LIMK2, MAGOH, MAN2B1, MAP2K1, MAP2K7, MAPK10, MAPK13, MYH6, MYL9, NDUFAB1, NEDD4, NFATC4, NFKBIA, P2RX2, PEX1, PIK3CB, PIK3R2, PIP5K1A, PLA2G12B, PLA2G1B, PLA2G2A, PLCB2, PPP2R5B, PRKAG1, PRKCG, PTPN11, RAC1, RAC2, RASD1, RBX1, REST, RGN, SCTR, SHC1, SHC2, SHC3, STRADB, TACR2, TBXA2R, TNFRSF1A, TP53, TRADD, TRAF3IP2, UBA3
Column: supp_gr.240093.118_Supplemental_Table_S5.xlsx-C-Unnamed_74
Caption: Supplemental Material

Paper: PMC6442391 (part 3 of 6)
